Paper: PMC9487883
Source: Rummagene, which extracts columns of genes from supplementary tables. Genes are given as human symbols even where the study used another organism, and not in the table's order.

Column: CAM4-11-3529.nxml--Gene
Caption: Biotechnology Co.,Ltd. These three cell lines were cultured in DMEM (high‐glucose) medium (Gibco) containing **1**  Primer sequence for qPCRCYBBIFNGFBXW7ARNTLPROM2GPX2JDP2SLC7A5TUBE1HAMP
Genes (10): BMAL1, CYBB, FBXW7, GPX2, HAMP, IFNG, JDP2, PROM2, SLC7A5, TUBE1
